Paper: PMC3968145 (part 2 of 2)
Gene lists read by software from the paper's tables and supplementary files (Rummagene). Names were converted to human gene symbols, whatever the organism studied; row order is not kept.

Column: pone.0093388.s004.xls-different_mRNA-Unnamed_1
Caption: MDD patients and controls, which consisted of 759 up-regulated mRNAs and 1007 down-regulated mRNAs (**Table S2**)  Profile of differentially expressed mRNAs. (XLS)  Click here for additional data file
Genes (1480): MBD6, CHCHD4, EIF2AK2, SMIM20, HTR2B, ATP6V1E1, ORC5, RPL27A, OR10A4, ZFAND1, GABARAPL2, ZNF319, CRTAP, LSM14A, ARL14EP, CCNG1, PCED1B, PCNA, TFB2M, PCP4L1, C19orf53, DRG1, ITGA6, PEBP1, MRPL58, POLDIP2, CEP120, ATP6V1F, INTS15, STAT2, WDR44, HAT1, MCM4, TDP1, TRAPPC4, POLR2K, BIN1, TBC1D3H, LRRC17, TRIM25, KLHDC7A, KRTAP9-8, ATP8B2, TMEM59, NR1D1, MLX, SDHB, SENP8, PRR11, TPMT, APLF, CTR9, IGFBP7, PGRMC2, GPR183, IL27RA, TP53, OSBPL10, ADSL, LGALS3, H2AC20, RCHY1, TTN, PTTG2, SF3B6, EBAG9, C2orf42, GON7, CD79B, PRPS1, PSMA2, HYCC1, MID2, GPR180, RNFT1, CAPNS1, ATG4C, CST3, PSMD12, RPS25, GOLIM4, HACD2, VAMP7, CCDC184, MXI1, ANP32E, CDC14B, IRF8, AP5M1, LAPTM4B, PROX2, DHX40, VMA12, GIMAP6, TMEM14A, NDUFA2, MRFAP1, STIP1, SPRING1, TMEM216, MAF1, SEH1L, EIF3C, ELP5, TSLIG1, ODF4, NUTF2, LDHB, TRMT10C, PRPF19, BLTP1, MTX2, TAX1BP1, TBC1D22B, BCL11B, METTL21C, CD79A, KLHDC1, CSNK1A1L, MPI, MPHOSPH10, ZNF385D, ALPK1, NR1H2, NUCKS1, JAGN1, ARL4C, FOXC2, MALSU1, CCDC32, AP5B1, CASD1, RASGEF1A, MCCC2, JADE2, COQ5, CRYBA1, LPP, DNAJC10, CDCA7L, RHOH, EIF2S3, MS4A1, H2BC5, SRD5A3, TPRG1L, PKIA, OR52W1, ITPKC, METTL6, GNAT2, PRXL2C, TOMM22, SNRPB, PAX5, CYB5A, ACSL1, ATXN7, TCEA1, RAB2B, SNRNP27, LRRC4, GSKIP, TTC9, EMC7, INTS12, CSNK1G3, CLN6, SMDT1, BTN3A1, KCTD21, CSAD, ELP4, CSNK1G2, CD82, PWP1, ZER1, GNG7, CHMP1B, CKAP2, GPR171, ZNF256, AHNAK2, DDB1, LRRC47, SPN, OCIAD2, UQCC2, INMT, GPN3, NOLC1, UQCR10, RBBP9, DGCR6L, BFAR, NRIP1, NBPF9, POLR2E, MORC3, ASNSD1, TMTC3, ANGPTL7, MZT1, ING3, ZNF429, DDX21, INPP5B, ACVR2A, CYB5B, PHB2, THAP2, EIF3G, PAK1IP1, TMEM272, GCSAM, AAR2, CCDC90B, WFIKKN2, SQLE, FBXL14, VIPR1, APOA2, AIP, MOB4, NOP14, HIF1AN, RAB33A, PRDX3, TRMT61B, DUSP11, NABP1, SPATA32, COA1, UQCRH, OLA1, TCTN3, SNRPB2, AKT3, USP12, FCER2, OR2S2, ICMT, ZNF304, SEC23B, LIPM, YAE1, KLHDC3, ITM2A, MTRFR, ISOC1, DCTN6, SUCLG2, EIF3M, RALA, MRPL47, NEDD4, H2AC11, C9orf78, CSRP1, CFAP20, LAPTM4A, UBE2Z, CT47A1, DMTF1, ARL5A, H1-10, RPL41, ETHE1, NR1D2, CREB3, RPS19, CD9, SDHAF3, C14orf119, YWHAE, KCTD5, OPN1LW, KCNRG, APP, SRM, CSRP2, H1-5, GTF2H2C_2, C11orf71, OLIG1, SCAF11, EIF1B, AHSA1, SPOCK2, PSMD13, DDIT4, SNRPD3, NDUFAF3, OAT, H2BC9, CD200R1, ZNF614, VSIG1, APOL2, RNF125, ZNF416, PIGY, CNEP1R1, MRPS11, SERPIND1, FLT3LG, NCAPD2, GCNT7, NCKAP1, DHRS3, ANP32B, VPS11, AGA, PSMD8, EID1, GTF3C6, ERGIC3, FOXD2, CWF19L1, FEM1B, PPP2R5E, SUMF2, VTA1, APOBEC3A, RXFP4, TBCC, KRTAP5-6, DIPK2A, ERG28, CTSH, NSMCE3, IMPDH2, TENM1, RPL12, HSPA4, COX8A, RPS17, PPIL1, USP11, PRH2, DUSP12, NUP43, CIAPIN1, CD180, DDX1, LRRC37A2, HCCS, JOSD1, SLC71A1, HIKESHI, DGLUCY, EPRS1, FILIP1L, SNRPA, URI1, ADK, PARP14, ABHD10, ARMCX6, PNRC2, RHBDD1, SBDS, EBF1, FBP1, CYREN, EDEM2, ANAPC13, LYAR, GTF2H1, SSBP2, CCT4, BUD31, GMCL1, NFKBIZ, SNRNP25, PLD4, NEDD1, RPP14, SCYL1, CHMP6, PPP1R14D, CTSK, ZNF786, PUS7, ABRAXAS2, SUPV3L1, HLA-DOA, ZFAND6, SNAP29, RIOK1, DENND6A, DPCD, TTI2, SPCS1, ZIK1, TAS2R3, LDLR, CHTF8, SASS6, RPL23, FBL, FKBP3, PIP5K1A, BCL6, RSKR, FAM111A, CTSD, SLC35A5, ZNF17, DPM1, RPS6KA1, INTS13, EIF2AK1, KLRB1, MAGEF1, HDAC2, IFT57, FUT8, LMAN2, NFIL3, DPRX, NCK2, OR52K2, MLF2, TFDP2, NOL11, KRTAP10-1, CBX6, SOFU1, MAPK8, SLC15A2, PGAP6, DNAJA2, MNAT1, CNN2, RAB1B, RRP36, RNF26, FAM3C, LCMT2, EXOC6B, ANKRD13C, LGMN, DCUN1D4, PPP1CC, UTRN, CRTC3, FAABTP, CAND1, RFK, SLC35D2, TUG1, APOBEC3D, H6PD, SLC30A5, SNRPD1, LGALS1, PDIA4, CAPN1, ALDOC, SP110, UGDH, SRP54, TRIM38, TRAM1, SCOC, PNPLA4, SESN1, GYPC, YBEY, PDRG1, RBM48, CHMP4B, APEH, ASB14, FGFBP2, RHEB, GPR101, UBA2, ARFGAP3, IL32, ASH2L, PANX1, NAP1L5, WDR45B, GOLM2, COX20, SPTAN1, NUP155, ETFA, RIOX1, SUMO3, GPAA1, HPGD, KIF3A, TSSK3, AK5, HAUS2, COG6, S1PR1, SDAD1, CDR2, ADO, CAMLG, LTB, RAB29, STMN1, CLEC7A, OR6N1, NOMO2, PLEKHF2, PPP2CA, CD3D, HSD17B12, H2BC13, POLR2H, NELFB, SERPINB9, RPL24, KY, TPI1, CENPQ, MDH1, MOCS3, UQCC3, RETREG1, MSH2, RRP15, TICAM2, TUSC2, SPRYD3, TMEM41B, SRFBP1, MAN1C1, UTP6, KCNN4, PFKFB3, HEBP1, DIMT1, TRIM32, MAPK9, TRMT1L, POLD3, CRYZ, SIT1, TRAPPC3, NIFK, ZNF100, UHMK1, PPP1R16B, KRTAP19-8, KCNMB4, PSMG2, VPS35, ATF7IP2, FBXO8, S1PR5, GANAB, TAS2R4, NRBP1, MYH10, VPS72, CHMP7, SH2D1B, RTF1, RUVBL1, KLF9, CTDSPL2, SELENON, POGLUT1, DNAJC8, HNRNPA3, TRIM27, MRPL17, GCC1, LCE3C, ESD, TBC1D31, COMMD10, IL6ST, GPX1, SLC16A4, ANGPT2, TMT1A, XBP1, ILF2, KLRF1, CDK4, DCAF12, CWC22, H4C16, ZNF570, CDHR4, MRPL3, MSMO1, FABP5, MRFAP1L1, PSMD4, ZBTB37, EIF3CL, PGBD4, CD52, SRSF8, TRA2B, DNHD1, RNF168, NUDT13, SMU1, ISCA1, HDDC3, ZMYND11, RPS12, ZCCHC3, ATRAID, MRPS35, SCFD1, GGA2, DIS3L, ACTR10, NDUFA6, RPL34, OR2M4, SMG1, PUS3, IRF2BP2, UBE2Q1, PARP1, SLC25A39, SLC39A8, RNF186, LBH, FCMR, GPATCH1, SLC22A15, SWAP70, MLLT3, NDFIP1, FFAR3, KRCC1, H2BC11, EIF3E, BLNK, TGDS, SMARCA5, NAE1, POLR1B, GSTP1, VPS25, ATP5MC1, MAL, SBF2, OSTCP2, CNST, CYCS, TMT1B, MSGN1, NDUFA12, TBC1D3C, ZNF277, TARS1, TXNDC12, CAPNS2, PLCG1, NAA50, SRARP, TBPL1, ZNF117, INSL6, EIF1AX, GLG1, NAA38, PURA, ATG16L2, CYP20A1, SPOUT1, ZDHHC20, TFAM, GTF2B, GRAP, CDKN2AIP, IKBKE, ZCCHC10, E2F5, PRDX1, APPL1, H2AC4, MRPL24, TMEM9B, SKAP1, ZMAT2, NT5E, SCPEP1, CPSF2, CHRAC1, PIK3IP1, CCT3, KIAA1143, SYT2, SHMT2, NDUFAF4, FBXO40, MPC2, TAF4B, NSMCE1, MED11, SS18L2, MTHFD2, PSME3, OTUD1, MFSD6L, ECH1, PRKACB, LRRTM2, LRRC3, SLC30A9, CRTAM, ABHD18, SNX16, STRN3, PZP, PECAM1, TTLL1, UCP2, RRAGC, ISCA2, SEC62, EOMES, NFAT5, APEX1, DCTPP1, TPGS2, GRB2, TMEM109, TOMM7, DOK2, FARSA, ZFPL1, DPP4, ARG1, FXR2, ABT1, ACTL6A, POLE2, RTRAF, CA5B, GPR52, SYNE2, BZW2, KRTAP10-10, RPL11, SCFD2, LRRC18, MTA2, DDX60L, ZSWIM3, CD160, PNPO, PPA1, CDK2AP1, PTK2, CCDC127, PYGL, RPS29, ATF1, MALT1, SESN3, MGAT2, H2AC7, PRKAR2A, MCM6, SLC24A1, CDC34, SCCPDH, SCD, ATP5PB, USP16, SIRAL1, MED17, H2BC12L, ZBTB41, SIRPD, BPNT2, ST13, FAM43A, TTC38, ATP6V1A, RUNDC1, C2orf76, PCBP2, BCAP31, GNA11, MCUR1, SLBP, MGAM, UBL3, SLC25A38, PDE7A, TAF7, AASDHPPT, GPN1, ABLIM1, ZNF543, ZBTB10, LHX4, PSMG3, WDR76, CD72, TSPYL6, EMC2, MANEA, IARS2, IFFO2, PIM2, TRIM28, SERBP1, EEF2, SRP72, LDLRAP1, VPS26A, INTS14, ANAPC7, METTL14, LEMD3, SYNE1, CETN2, RUNX3, SYF2, EAPP, FBXL13, ZNF92, GDE1, TMEM14C, SLAMF6, SLAIN1, NDRG3, LAIR1, GNRH1, RAD50, MRAP, HSPB1, LPAR2, MLNR, RSL1D1, PTDSS1, NOCT, FADD, AGFG2, LARP7, NOA1, WDR20, PARP8, PPP1R12B, LRRC37A, UBR7, MCM5, RALGPS2, ABCB1, OR51S1, SEMA4D, DPY19L1, SAMM50, SUB1, RSRC1, IL7R, CCR7, SDHC, EIF3I, PCMT1, PPP1R7, CCT7, TTC33, CCDC91, FBXO25, IER3IP1, CCND2, PTGER2, CCZ1, HSPA13, TOR1AIP1, PSMD6, CNIH1, PAICS, GABPB1, CTCF, TBC1D3B, ZNF75A, SZRD1, PLLP, OR51V1, WBP1L, BID, EDF1, KDSR, NARS2, TIGAR, PPL, TAPBPL, DPYSL2, RBX1, DHPS, FUBP3, AP2M1, CUL5, DOCK4, R3HDM1, ARL17A, EZR, SMC3, HOOK3, OR14K1, PDPR, UBE3A, KICS2, GPR21, CCDC66, EIF2AK3, IDH2, ACO2, CST9, RAB5B, METAP2, PFN2, NELL2, JUN, ERH, GAGE12G, ABCE1, SLIRP, SPATA31G1, ZNHIT6, OR10AD1, PITPNC1, LIX1L, MYDGF, RNF138, KPNA5, ICAM2, RAB35, TOB2, COX6A1, DCAF17, GBP3, AQP3, ETFBKMT, TMEM60, POT1, SMC1A, TMEM70, MRPS23, ALYREF, MLEC, EIF3F, MRPL45, CGRRF1, RNF113A, AKR1B1, MRPL50, EEIG1, STAP1, DDX24, LSM3, SEC22B, RLIG1, TCEAL8, MTSS1, H1-2, ZCWPW1, LCE3E, ABRA, IDH3G, TSSK4, FUNDC1, SLC17A5, COLGALT1, TIMM9, UBE2L3, SKA3, SUSD1, ST6GAL1, CD5, THAP11, ATIC, HDHD2, ANAPC16, PRKCH, SELENOT, RPS5, MLKL, HLTF, DCPH1, FOXO4, PRF1, WDR43, H3C7, NOMO1, CEMP1, ANXA6, AARS1, SNX6, MAN1A2, GRIK1, NDUFA9, RFC3, HADHB, EXOC5, FAM216A, CREB5, DCTD, CIAO2B, DCK, CISD2, RFC2, PLET1, H2AC18, PRKCSH, FAM32A, CCDC174, DCAF12L2, RPL39, RCN3, PLIN3, RPL29, GTF2A2, HIGD2A, LPAR6, LCK, GTPBP10, COPS4, BRK1, NHERF1, SGPP1, FANCF, BACH1, SEC11C, GOLGA8B, RPS3A, PEA15, CILK1, PPP1R15A, PIGU, SPATA1, YME1L1, RSL24D1, TOMM5, NOMO3, POLR2B, PI4K2A, DYNLT1, ZNF20, GZMK, PTPN9, CLDN20, HABP4, SLC10A1, ZNF516, H2BC21, SYCP3, GPR108, GMFG, SF3B5, DAD1, DMAC1, RPL9, RABL3, NUCB1, MPC1, NCR1, ATP5F1C, MLC1, GHITM, TMEM208, BLK, TMX1, DTD2, GIMAP1, RPS28, TAF12, MRPL49, TSPAN15, SYNJ2BP, HAUS1, CC2D2A, STAT1, RRAGA, ANXA2, PRPF40A, SPDYE3, BDH2, RCAN3, TMEM14B, VBP1, NPM1, ACCS, VAMP8, DDX23, TADA2B, RNASE6, ARCN1, C6orf47, MED18, TIPRL, FAM156B, TP53AIP1, FAM168A, LCE1C, ACTR1A, TATDN3, IPO7, LIN7C, SENP2, SELENOK, MTDH, UTP14A, OR4S1, CMAS, LZTFL1, PLGLB1, GPX4, HAVCR2, FLNA, ABCA1, GPI, SLC36A1, RRS1, ABHD15, BBOF1, SDHAF1, CREBL2, KMT2C, MLANA, KPNA4, CDC5L, IFI44, UXT, TRAT1, ZNF626, NDUFB11, DEFB132, HCST, IGBP1C, H2BC12, GFUS, PKM, COX11, TERF2IP, PARP9, RPS27, RPL7, MRPL40, BCL11A, OR2AJ1, SLC25A5, MRPL34, PSMD10, YBX3, AZIN1, STARD4, MRPL46, PITHD1, RDX, ARPC1B, MSH6, LSG1, ACLY, C1D, MASTL, CCDC59, CCDC47, HADHA, LARP4, CNKSR2, STRAP, UPF1, SLC30A6, APPBP2, ALKBH5, RTL5, TGFBI, SKIC3, RNF7, SKP2, SLC2A1, CNDP2, PDZK1, RBM38, NUMA1, BTBD1, PLRG1, ID3, ATP8B1, TOP3A, ARHGAP5, SHOC1, SP100, OR7D4, TRIM22, DNTTIP1, WWP1, WDR36, EIF4H, SP4, ERVFRD-1, AIM2, FERMT3, P4HB, DHFR, LRPAP1, MEA1, GSN, CPNE3, BSG, SLC37A3, IL10RA, NSA2, APOOL, HNRNPA0, UTP4, KRTAP12-1, GMPS, API5, NOG, ODC1, UBXN2A, FAM20A, UBE2G1, ARL6IP1, PCCB, SAV1, WEE1, ZNF845, NDUFA8, EIF3L, GTF2F1, TXNDC11, RGS10, ILRUN, POLR1E, CD1C, PDIA3, ACOT2, UFC1, DFFA, SLC1A5, RRM1, TIMM8B, OR51G1, MEX3C, LMAN1, ANXA5, MRPL51, CCR4, ZBED2, AGPS, SCGB1A1, CYP3A5, GNPDA2, NUDCD1, HSF2, PDK4, KCTD4, HSPA6, COX5B, RNF213, NAT10, H2AC21, MGME1, RWDD2B, PRUNE1, CRCP, TSR2, RNPEPL1, FAU, RAB11A, ZNF474, EBLN2, MED4, EXOSC1, PRR21, TSG101, NPAT, DNAAF2, ARPC1A, UBE2K, VRK1, GSPT1, AGPAT4, HACD3, RPF2, UBL5, HMCES, RNASEK, CCT5, CFLAR, DYRK2, DYSF, SNX9, MYC, ZNF675, NBR1, POP4, MAK16, FYRD1, COPZ1, ETS1, PDE6D, KRTAP10-7, RAD51C, RNF175, DNPH1, GIMAP7, SKP1, ADAMTSL4, RNGTT, UBE2D2, OXCT1, TOMM70, PLAGL1, RIMOC1, NDUFB5, SLC25A20, PFDN1, SLC8A1, COPS2, MAP1LC3B2, RILPL2, PPP3CC, LOC400499, FBXO4, MRPS21, SLA2, EIF2S1, POLR2I, LRFN3, MAGEA3, POLR2C, GLO1, ADAT1, KLF2, GPA33, UTP11, POC1B, FADS2, ZBTB6, A2M, NCEH1, NDUFC2, TMEM97, PPP1R2, OPA3, CD247, EPHA4, AHCYL1, ATP6AP1, CYYR1, CLNS1A, COG3, GIN1, ITM2C, LTAP1, MC4R, LIN54, ZCRB1, TXNL1, TTC39C, CHCHD1, SLC26A8, CYP1B1, LRRC59, ABHD12B, ORC3, COL10A1, ITK, NOP58, VPS4A, SDE2, PPIG, PSMB6, RANBP6, COX6B1, FNDC9, MRPS25, RNF157, NRM, TBCEL, OR52K1, NKAPL, C12orf43, MRPL53, TMEM248, NIPSNAP3A, CCDC50, ZNF681, NTAN1, TMEM91, ORMDL2, REXO4, NKAP, UBE2Q2, CNPY4, RRP1B, H1-4, ATP5MK, GPR42, SPCS2, PYGB, MBIP, NUCB2, SLC25A36, UTP3, PDCD10, CDKN1B, FKBP4, XAB2, GDI2, ITGB3BP, C3orf38, LYPLA1, MINPP1, SYPL1, MFNG, OR2T35, LEAP2, ITGB7, CCT2, PPP2CB, IFNK, ATP6AP2, ENPP4, NNT, DUS2, CD3E, DRG2, LRPPRC, LACTB2, OR9A4, ZDHHC13, FUCA1, GOLGA5, MRPS30, HNMT, SPDYE6, KIAA0930, FRY, DDT, PNMA1, ADAP1, AGGF1, EIF4A3, IER5, GPRIN2, EPHB4, CIAO2A, UNC119B, YEATS4, KCNJ15, PSMC4, RPF1, PEPD, CTSO, EXOSC9, ZDHHC5, DNAJC24, PSMA6, H4C14, IPO8, NMD3, RBP2, EEA1, SRP68, TERF2, GOT2, GOLM1, AHR, ESYT1, H4C2, COG5, H2BC17, CZIB, CSTF1, KRTAP1-1

Column: pone.0093388.s007.xls-up-regulated_genes-Unnamed_2
Caption: most enriched pathway was “metabolic pathways”, which was associated with 112 differentially expressed genes (**Table S5**)  Significantly different pathway targeted by differentially expressed genes. (XLS)  Click here for additional data file
Genes (21): OR9A4, OR51V1, OR51G1, AGPAT4, CYP3A5, ARG1, PYGL, OR7D4, OR52K2, OR2S2, CSAD, OR51S1, ACSL1, MGAM, OR52W1, OR52K1, OR10A4, OR2M4, OR4S1, OR10AD1, OR6N1

Column: pone.0093388.s007.xls-down-regulated_genes-Unnamed_2
Genes (428): RAB5B, SBDS, NDUFB11, XAB2, H4C2, PAICS, IL6ST, SKP1, RPS25, POP4, ATP6V1F, PRKAR2A, PYGB, RPS29, RPS6KA1, PDIA3, PIGY, PARP1, RPS27, FAU, FADS2, NDUFA9, UTP6, GSPT1, ORC5, ADK, SNRPB, CD3D, PAX5, MCM5, ATP5MC1, CTSO, ITGB7, POLR1B, POLE2, SQLE, SLC25A5, RPP14, AKR1B1, TRA2B, CD82, H2BC11, GANAB, PRKACB, RBX1, TP53, INPP5B, NOG, EEA1, APP, SNRPB2, ACLY, PSMA2, UBA2, FCER2, TRIM32, SNRNP27, CDKN1B, MLLT3, RPL11, GTF2H1, AGPS, AQP3, RPS28, CMAS, PSME3, RUVBL1, RPS19, DPM1, H2AC7, ATP5PB, TPI1, POLR2E, LAPTM4B, PDE6D, FXR2, CREB3, BID, H2AC4, CLNS1A, ACOT2, PPP2CA, UBE2Q1, PSMB6, ITK, BLNK, H2BC12, SRM, NDUFC2, FADD, UBE3A, SEC62, HDDC3, EIF2S1, HADHB, LCK, NT5E, MAPK9, BUD31, CDC34, ATP6AP1, EIF3CL, VIPR1, AHCYL1, ALYREF, NAT10, UGDH, PPP3CC, H2BC5, TSG101, UQCRH, WEE1, DDX23, KDSR, EIF3F, NMD3, RPL41, BCAP31, DNAJA2, NCK2, NEDD4, TFDP2, POLR2B, AK5, H2AC20, NAE1, COX5B, GPAA1, VPS4A, ETS1, HAT1, TAF12, H3C7, UTP14A, SRP68, LDLR, SUCLG2, CCND2, POLR2I, ADSL, PSMD4, HSPB1, SEC11C, SLC17A5, LMAN2, RPL9, CD1C, RALA, SHMT2, SESN1, POLR1E, RPL7, ID3, COX6B1, CD79A, NUP155, EIF2AK3, GTF2A2, LAPTM4A, EIF3G, LMAN1, PRPF19, MRPS11, ATF1, PRPS1, ATP6V1E1, RRM1, IDH3G, SDHC, BPNT2, SEH1L, UBE2K, TAF4B, PTGER2, GRB2, MTHFD2, CHMP6, PLRG1, POLR2C, SF3B6, NDUFA8, RSL24D1, COX11, CD79B, H2AC18, CCR7, CD72, CETN2, S1PR5, CUL5, PPP1CC, MCCC2, PRUNE1, CDC5L, PRKCSH, RPS17, AGA, POLR2K, FUCA1, E2F5, MCM4, SNRPD1, PCNA, H4C16, RPL29, GFUS, SPCS1, GGA2, UBE2L3, NAA38, ST6GAL1, VPS25, RPL24, SLC2A1, ADO, GNPDA2, MINPP1, COX8A, ITGA6, RPL34, CSTF1, DFFA, EIF1AX, JUN, MRPL3, AKT3, MAN1C1, POLD3, ANAPC7, GPX1, FBXO4, BDH2, GNA11, RAB11A, SKP2, IKBKE, ODC1, RPL39, COQ5, RNGTT, ZMAT2, NDUFA6, TGDS, NDUFB5, POLR2H, FLT3LG, PLCG1, ANAPC13, EDEM2, MDH1, CCNG1, ACO2, SEC23B, CHMP1B, GOT2, H2BC9, DAD1, MSMO1, LGMN, PTK2, MPI, SMC3, MS4A1, SENP2, TFAM, PPA1, VTA1, XBP1, UBE2G1, RPS3A, EIF4A3, ITPKC, CTSD, LSM3, SRP72, WDR36, TRAM1, NNT, EIF3I, LSG1, ACVR2A, H4C14, DCTD, SRP54, CYCS, PPP2CB, ALDOC, PDE7A, CDK4, S1PR1, EPRS1, SRSF8, H2AC11, RFK, DHRS3, PPP1R15A, PNPO, UBE2Z, SNRPA, H2BC21, SMC1A, RPL27A, PSMD13, MRPS21, GTF2F1, DCTPP1, CD3E, FBP1, HACD2, MRPL34, RFC3, FBL, MCM6, CD9, EIF3C, CHMP4B, TBPL1, WWP1, MRPL24, IDH2, HSD17B12, EIF3E, IL7R, CCR4, RIOK1, RPS12, MPHOSPH10, TXNDC12, NDUFA2, PIP5K1A, HPGD, YWHAE, MRPL17, OAT, EIF2AK1, H2BC13, ATP5F1C, PI4K2A, WDR43, TIGAR, HDAC2, SPCS2, CPSF2, CD5, DNAJC10, EIF1B, PSMA6, H6PD, AP2M1, GPX4, PPIL1, GTF2B, RFC2, PPP2R5E, NDUFA12, PSMD12, PSMC4, HLA-DOA, FUT8, STRAP, SNRPD3, H2AC21, CNDP2, SESN3, ATP6V1A, PIGU, IL10RA, IFT57, DCK, NOP58, SYF2, TAF7, SUMO3, ORC3, CHMP7, DDB1, RPS5, MAN1A2, H2BC17, EIF2S3, MALT1, ARFGAP3, GPI, GSTP1, RNF7, UBE2Q2, RPL23, RCHY1, CTSH, TICAM2, MYC, SCD, UPF1, PLD4, CRTC3, SDHB, MGAT2, LDLRAP1, MSH2, SPN, PTDSS1, RPL12, UBE2D2, PRPF40A, GMPS, NUP43, PSMD8, PKIA, MAPK8, APPL1, ATIC, P4HB, CAPN1, APEX1, IMPDH2, UTP4, UQCR10, HADHA, SF3B5, PCCB, COX6A1, LDHB, DCTN6, GNG7, CD247, PDIA4, CDC14B, MNAT1

Column: pone.0093388.s010.xlsx-network_in_ND-The_co-expression_network_between_lncRNAs_and_MDD_candidate_gene_in_ND
Caption: [41], [42], [43], [44], [45]. These sub-networks of co-expression were constructed and shown in **Table S8**  Co-expression sub networks of MDD-associated genes and co-regulated lncRNAs. (XLSX)  Click here for additional data file
Genes (13): ABCB1, TERF2, PRKCSH, GRIK1, FBXO8, CREBL2, SPCS1, POLR2K, PCMT1, ANAPC7, COX5B, HTR2B, GTF2F1

Column: pone.0093388.s010.xlsx-network_in_NC-The_co-expression_network_between_lncRNAs_and_MDD_candidate_gene_in_NC
Genes (11): PCMT1, GTF2F1, POLR2K, HTR2B, GRIK1, TERF2, ANAPC7, PRKCSH, COX5B, CREBL2, ABCB1
